Gene lists read by software from the paper's tables and supplementary files (Rummagene). Names were converted to human gene symbols, whatever the organism studied; row order is not kept.

Genes (14): TNFSF10, ZFYVE26, NR2F6, MLLT10, POGLUT3, LGR6, LRRN2, SLC6A18, WDR43, FGFR2, C11orf65, CUL5, ANO8, KIF1B
Column: v1.xml-Table_1-Unnamed_7

Paper: PMC11293972
